Paper: PMC9258116
Gene lists read by software from the paper's tables and supplementary files (Rummagene). Names were converted to human gene symbols, whatever the organism studied; row order is not kept.

Column: 12967_2022_3502_MOESM2_ESM.xlsx-cGMP-PKG_2倍-ID大写
Caption: To reveal the mechanism by which Mef**2**  Additional file 2. Transcriptome sequencing analyze the influence of macrophage for genes expression in VSMC
Genes (46): ADCY1 ADCY5 ADCY7 ADCY8 ADRA1B ADRA1D ADRB1 ADRB3 AGTR1 ATP1A2 ATP1A3 ATP1A4 ATP1B1 ATP2A3 ATP2B4 BDKRB2 CACNA1C CALM1 CREB3 EDNRB GNA11 GUCY1A1 GUCY1A2 GUCY1B1 IRAG1 IRS1 ITPR3 KCNMA1 KCNMB1 KCNMB4 MAP2K1 MEF2C MYL9 MYLK MYLK2 NFATC2 NPPB PDE2A PDE3A PDE5A PLCB2 PPP3CA PRKG1 ROCK1 SRF TRPC6
